Gene lists read by software from the paper's tables and supplementary files (Rummagene). Names were converted to human gene symbols, whatever the organism studied; row order is not kept.

Genes (28): CACNA1A CAD CDK4 CHD1 CLCNKA DDR2 DLG4 FCGR1A GLUD1 GPX3 GPX4 GPX5 IMPDH1 NGF PGRMC1 PPIB PPIC PRKCD PROZ RNASE1 RNGTT RXRG S100A12 S100A13 SCN2B SPSB2 SV2A YES1
Column: mmc1.docx-0-Human_Targets
Caption: Supplementary material

Paper: PMC9900276
